Paper: PMC6612944
Source: Rummagene, which extracts columns of genes from supplementary tables. Genes are given as human symbols even where the study used another organism, and not in the table's order.

Column: mcz029.nxml--Unnamed_0
Caption: of 15 946 DSNPs of the four ancestral taxa distributed along the nine chromosomes (**Table 3**)  Distribution of the 15 946 diagnostic SNPs (DSNPs) per taxon and per chromosome along the nine chromosomesC1C2C3C4C5C6C7C8C9Total%
Genes (7): C2, C3, C4A, C5, C6, C7, C9
